Paper: PMC7602267
Gene lists read by software from the paper's tables and supplementary files (Rummagene). Names were converted to human gene symbols, whatever the organism studied; row order is not kept.

Column: jcm-09-03299.nxml--Gene_Symbol
Caption: in terms of the expression of the aforementioned genes. The results are shown in **Table 3**  Comparison of TMED10, PDIA4, CANX, APP, and TMBIM6 gene expression in SS patients with xerostomia SS (sicca) and without xerostomia SS (non-sicca) and HSAPPCANXTMBIM6TMED10PDIA4
Genes (5): APP, CANX, PDIA4, TMBIM6, TMED10
